Paper: PMC12717268
Source: Rummagene, which extracts columns of genes from supplementary tables. Genes are given as human symbols even where the study used another organism, and not in the table's order.

Column: 41419_2025_8203_MOESM2_ESM.xlsx-Sheet1-Gene_Name
Genes (9): BATF3, LTA, CCL4, LIF, CCL5, CCL3, CXCL8, SOCS1, IL2RA

Column: 41419_2025_8203_MOESM4_ESM.xlsx-Sheet1-Gene_Name
Genes (13): LEF1, LTA, IL2RA, CXCL8, GAPDH, CCL4, CCL3, CCL5, BATF3, SOCS1, LIF, TCF7, TIGIT

Column: 41419_2025_8203_MOESM6_ESM.xlsx-Sheet1-DEGs
Genes (380): GNLY, MAPK1, JMJD1C, HLA-F, CCNL1, JAK3, GADD45B, TUBA1C, RPL3, R3HDM4, OCIAD2, RPL34, MKNK2, S100A6, EIF3D, CA1, C6orf62, NFKBIZ, SFT2D2, NIFK, PTBP3, MGST3, IL10RA, RPL23, RPN1, CCL4L2, SYNE1, GPR171, SLC2A3, ATP5F1E, JUND, ROMO1, AP2M1, URI1, RPS16, CTSS, DDX17, PFDN5, PPP4C, PMAIP1, RPL36AL, TAOK1, HLA-DRA, CDK6, MCL1, ODF2L, PGLYRP1, BOD1L1, UHMK1, CFLAR, GLRX, S100A8, ETS1, SESN3, TMEM123, MYCBP2, MARK3, PCBP2, PABPC4, MNDA, KLF9, COTL1, CST3, TPP2, PDIA3, MIF, OST4, SMARCA2, LPXN, PRKCH, ITGB2, HLA-DRB1, CDC42, CSNK1G3, RPS27, SLC25A37, HBB, MT-CO1, LRRFIP1, CCDC66, S100A11, TSC22D3, IL27RA, COX6C, SUN2, ISG15, ANXA11, FOXP1, TMX4, MAPK1IP1L, HLA-DQB1, CREBRF, SYNE2, HAUS3, ASH1L, SRSF2, RIOK3, ABHD17A, STAT3, SELENOH, RPS4Y1, CXCR4, ITGAL, RAB1B, ATP5F1A, TXK, JUNB, CLC, YPEL5, MYL12A, SARAF, NKG7, VEZF1, ORMDL2, PIM2, CA5B, CALR, ARID5B, SENP7, UBA2, RBL2, WIPF1, GZMA, RPL23A, UBC, S100A12, MYL6, WASHC2A, RIF1, TIGIT, ZNF394, RPS15, RIPOR2, TRA2B, HLA-DPA1, CD69, WAC, RPSA, CHD2, CSDE1, IFITM2, PDE4D, MAL, FTSJ3, MT-ND3, FBXO7, ZNF101, DDIT4, CCT7, TPM4, JUN, LGALS1, PRF1, RPLP1, TMC6, IVNS1ABP, RPL22, PIK3IP1, CCNI, LYST, IFITM1, RPL26, IRF1, CD52, RPL41, CIRBP, EMC3, ATP5IF1, KDM2A, RPS12, GTF3A, CNOT6L, HERPUD1, ARL14EP, CCNDBP1, PIK3R1, TNFRSF1B, FBXO33, MT-ATP8, MT-ND4L, NFKBIA, RASSF5, KLRB1, HBA1, DUSP2, LNPEP, CELF2, TNRC6B, S100A10, THEM4, ELF1, GALNT1, LEO1, ATF4, SELENOS, TOMM7, VCAN, TAF7, KLF3, SLC75A1, HSPA5, DYNC1H1, HLA-B, CYTIP, PSMA7, SYAP1, TRAT1, AAK1, ST3GAL1, IDI1, MAP3K5, CD82, FAM120A, ARL6IP1, LGALS3, APMAP, LCOR, KPNB1, IFI27, JCHAIN, HBG2, RPS28, HBM, FMNL1, GIMAP7, ZNF276, PAG1, BRD7, CYFIP2, MAPKAPK2, ATP8B2, IFI6, RPS4X, FYN, ATP5MJ, ZC3HAV1, RASGRP1, MAX, MEAF6, CTSW, COX7C, ZNF292, KLF6, S100A9, YBX3, STXBP2, YWHAE, TASOR, CAMP, TLE5, HBD, RBM25, FLNA, TMEM59, ZFP36L2, RPS19, GGNBP2, MT-CO3, TRIM24, GLRX5, MYADM, PRTN3, H3-3B, TTC3, BNIP3L, HNRNPL, CASP8AP2, SP100, TNFAIP3, UBE2J1, PSMA4, UBE2B, P2RY8, EIF3G, RDH11, RPL39, SMC5, CD3G, EIF3E, EIF4G3, ATP6V1F, HELZ, SMCHD1, NUCKS1, FCER1G, ID2, NSD3, SBDS, BTG1, ZFP36, SEPTIN6, EIF2S2, CDC25B, LIMS1, S100A4, LCN2, NDUFB3, BLVRB, CD55, TGS1, DYNC1I2, NSRP1, GNB2, GIMAP4, MIMS2, CD3D, SSB, NAMPT, IL32, HM13, RPL37, PRAF2, ODC1, IL7R, P4HB, DPP7, IFITM3, FDFT1, HMGN2, SIAH2, LRIF1, PABPC1, FOXN3, SH3BGRL3, CD2, CEP78, MSL2, LYZ, PPP1CA, RNF115, B2M, EMP3, ERH, HBA2, ADGRE5, MBNL1, HOPX, ICE1, CNOT4, TNFSF10, RAD23B, AIF1, HCST, NIN, CD84, CYLD, PSMA2, SELL, CCDC59, SCAND1, NCOA7, ALAS2, MYLIP, BRD2, PRKX, GNAI2, RPL4, STIP1, MZB1, SELENOK, DNAJB1, MLLT6, NDUFA3, SLC25A39, PPP4R3A, UQCRB, FAM133B, LTF, ANXA5, TYROBP, LSP1, DEFA3, INSIG1, DCAF7, H1-4, APOBEC3G, RGS2, TIPARP, DR1, NT5C3A

Column: 41419_2025_8203_MOESM6_ESM.xlsx-Sheet1-Pan-cancer_Immune_Regulatory_Genes
Genes (725): CTSW, CD9, CCL24, PLA2G6, ITGA1, TICAM2, ATG5, CD96, IRF8, NEFL, LGALS3, ATF2, TRAF3, FPR2, PLAUR, AKT3, LILRA5, CCL28, CLEC4C, EBI3, FAS, MAVS, IL7R, SPA17, SAA1, CXCR5, ZNF205, TNFSF13B, LAIR2, VCAM1, CCRL2, CX3CL1, ITGAE, MS4A2, MAP3K1, C7, MBL2, TNFRSF9, TGFB1, LYN, VEGFC, NOTCH1, PSMB9, TLR4, FCER1A, IL17F, CD48, ECSIT, ADORA2A, THBS1, CCR5, IL1RAPL2, TFE3, ICAM3, FYN, CEACAM6, MAPK1, PTGS2, SYCP1, FUT5, BMI1, CD99, PRF1, F12, IL1RAP, SOCS1, GAGE1, OAS3, CD55, SPO11, TNFRSF10C, CD2, TNF, CD207, C1QA, NT5E, CTSH, TNFSF10, TARP, S100B, XCR1, IL22RA2, IL17RA, NCR1, MASP1, IFNB1, CD160, LRP1, IFNA2, ITCH, CKLF, IL15RA, LCK, CYFIP2, SH2D1B, SELE, HLA-DOB, ARG2, MCAM, HLA-DRB3, S100A8, RELB, IFNGR1, CXCL5, HMGB1, POLR1G, PSEN2, NCAM1, IRF1, IFNA1, ITGA6, C1QBP, EOMES, TNFAIP3, PECAM1, TREM2, CD40, MFGE8, FCGR1A, EGR1, MST1R, CTAGE1, DOCK9, CCL19, XCL2, CX3CR1, PRAME, MAP2K1, TIGIT, CD3D, SLAMF6, AMBP, GZMB, IFNG, CDH5, PTPRC, IDO1, SEMG1, TCF7, THY1, CD276, FCGR3A, LTF, CD180, CD24, UBC, CD34, CLU, PIN1, IL23R, PDGFRB, SLC11A1, PAX5, ITGA5, S100A12, STAT1, CFB, HLA-B, IL12B, NLRP3, CASP1, FUT7, IL17B, MS4A1, YTHDF2, CD1B, IL12A, TLR2, CEACAM1, IL16, TLR7, FN1, KLRD1, CREB1, IL13RA1, PRKCE, CCR4, NFATC2, CD81, TNFRSF1B, IFNA17, SELL, PDCD1LG2, HLA-DMA, TNFSF15, IL4R, CD79B, ALCAM, BLNK, LAMP1, KIR3DL3, IL32, IRF3, INPP5D, RPS6, ISG20, TOLLIP, CSF1R, TREM1, HLA-DRB4, IRF4, CTSS, CSF3, LCP1, IL33R, MAP3K7, NUP107, MAP2K2, KLRC1, CD84, FCER1G, CFP, IL15, IL27, MPPED1, IL19, TFRC, IL23A, MAGEA12, SELPLG, JAK3, RUNX1, IRF7, HSD11B1, PPARG, MUC1, ATM, PLAU, IL1B, TYK2, IGF1R, MEF2C, ANXA1, ILF3, JAK2, CCL25, ATG10, CD70, SERPINB2, C9, POU2AF1, PBK, KLRB1, TGFB2, CR1, FOXJ1, IGLL1, GTF3C1, JAML, ITGB1, CTSG, FCER2, DDX43, MAGEC1, ITGA2B, PRKCD, ITGAX, RIGI, C4BPA, SH2B2, CD4, CXCL9, HLA-DRA, ANP32B, ELK1, GZMH, FOS, CFI, MAGEA1, CXCL11, SPACA3, TRAF6, CD6, HRAS, USP9Y, DMBT1, CD1E, CCL3, CD209, MIF, IFNAR2, FADD, HLA-DMB, TNFRSF18, CXCR6, IL1A, LIF, CCL20, EWSR1, ATG12, CD1D, HAMP, CXCR3, C8A, TAB1, IL26, PRM1, PASD1, TMEFF2, NFKB2, EP300, IFNL1, CARD11, DEFB1, MICB, IL1R1, CD274, IFITM2, ITGAL, CCL23, C6, S100A7, DUSP6, CSF1, TNFRSF12A, CASP8, ST6GAL1, AICDA, TAPBP, IL11RA, CD80, IL6ST, IL2RG, IGF2R, IL22, IFIT2, CREB5, CD200, LAMP3, ITK, IKBKG, RRAD, TAL1, HLA-E, JAK1, LBP, HLA-DQA1, IRAK1, TLR10, CD8A, STAT4, FEZ1, ICAM1, SLAMF1, NCF4, ITGB2, LTA, ADA, PVR, TNFSF12, MAPKAPK2, CXCL2, CD59, IL6, PDCD1, TBX21, NFKB1, NRP1, GNLY, PRG2, GZMA, COL3A1, SPN, IL4, TNFRSF10B, CD3G, NFKBIA, IL2RA, RUNX3, CCL2, F2RL1, MYD88, C4B, IFI27, C1QB, TNFRSF4, CCL16, BCL6, ARG1, CD53, CD83, HLA-DPB1, SMPD3, CCL14, CR2, ELANE, PLA2G1B, TBK1, KIT, TNFRSF8, LTB, IL10, IL9, IFITM1, MICA, CXCL8, C3, CD28, TANK, IRGM, PNMA1, BAX, TFEB, ITGB3, IL18R1, JAM3, IL12RB2, MAF, RIPK2, CXCR1, CTSL, PPBP, TLR5, TTK, CD86, TLR9, CCR1, PIK3CG, CD36, TLR1, CD1A, TAP2, PSMB7, CCL4, BTK, IL10RA, CFD, STAT3, MAP4K2, CCL8, CTCFL, NFATC1, CCR9, CCR3, IL25, SBNO2, CXCL13, C1S, IL11, CCL17, BLK, FCGR2A, IL13RA2, TXNIP, ICAM2, IL2RB, IL3RA, IRAK4, CD44, BIRC5, TLR6, STAT5B, TNFRSF11B, CXCL3, BAGE, IL18RAP, MSR1, TNFRSF17, CDH1, CYBB, POU2F2, TP53, C2, PSMB10, CCL3L1, KLRC2, REPS1, ICAM4, IFI35, KLRK1, BCL2L1, TNFRSF13C, IFIT1, ITGB4, ATG7, TNFSF14, LILRA1, BCL10, KIR3DL2, ISG15, CCR7, GATA3, IL1RN, BCL2, PSMB8, IRF5, NOS2, PSEN1, PSMD7, TNFSF4, NFATC4, LAMP2, MME, CRP, CSF3R, CXCR2, CD68, TLR3, CD19, SH2D1A, RORC, LCN2, TNFRSF1A, LY96, PIK3CD, DPP4, PDGFC, ATF1, GPI, TRAF2, MAPK14, HAVCR2, DUSP4, ENG, C3AR1, IL21R, TPSAB1, CD7, ABCB1, TXK, STAT6, LILRB1, TNFSF8, AIRE, ITGA2, MARCO, ENTPD1, EPCAM, CCL26, CMA1, AXL, CXCL12, IL17RB, ZAP70, TIRAP, CREBBP, CCL15, OSM, CARD9, IL17A, NLRC5, TNFRSF14, IL6R, SPP1, CD38, FLT3LG, CEACAM8, CCL21, TAP1, TLR8, MAGEC2, RAG1, CDKN1A, BTLA, CD163, CXCL16, MAPK3, MAPK8, LY86, KIR3DL1, KLRF1, LY9, TNFRSF13B, CD1C, APP, SLAMF7, MEFV, IRF2, BATF, TPTE, NOD1, CEBPB, CASP10, BST1, ETS1, CHIT1, TNFSF13, CD58, MX1, IL5, GZMM, TICAM1, TNFSF11, ULBP2, IL7, CAMP, SYT17, MAP3K5, CD33, PTGDR2, KLRG1, CD14, MAPK11, MERTK, MAGEB2, CD3E, SMAD3, A2M, CXCL1, F13A1, CXCL14, CD244, EGR2, IFIH1, CD47, ICOS, CSF2, CD79A, HLA-DPA1, IL2, ABL1, SSX4, APOE, CCL13, FCGR2B, ICOSLG, IKBKE, THBD, CCL18, TNFSF18, CASP3, ATG16L1, CCL7, NOD2, IL5RA, SPANXB1, IL18, CD63, CD74, VEGFA, CHUK, MAGEA3, CCL22, IL12RB1, CSF2RB, MNX1, MR1, GZMK, HCK, REL, CCR6, IL13, CD5, CD46, IRAK2, CTLA4, HLA-DQB1, IFI16, RELA, CTAG1B, IL1R2, CCR2, CD27, CD40LG, CCND3, ITGA4, LRRN3, SSX1, SPINK5, CCL1, CD8B, CXCR4, IL21, CXCL10, CLEC4A, LAG3, CD164, C8B, FLT3, RORA, CDK1, CMKLR1, MAGEA4, IL22RA1, BST2, ITGAM, ROPN1, HLA-G, CD22, CYLD, CCL11, TNFRSF11A, CLEC5A, CCL27, LILRA4, CLEC7A, COLEC12, HLA-A, LILRB3, LTBR, IFNA8, IL34, PYCARD, CD37, STAT2, BID, CT45A1, CCL5, C8G, CLEC6A, IL36R, LTK, SIGIRR, IFNL2, IL24, IKBKB, MRC1, SMAD2, FOXP3, MAP2K4, IFNAR1, HLA-C, SYK, IFNA7, IL3, MASP2, SERPING1, C1R, NFATC3, C5, PMCH, LILRB2, CXCL6, SIGLEC1, CD247
